Paper: PMC9198084
Gene lists read by software from the paper's tables and supplementary files (Rummagene). Names were converted to human gene symbols, whatever the organism studied; row order is not kept.

Column: 41598_2022_14223_MOESM1_ESM.docx-2-Isolate_ID
Caption: These media encompass a range of pH values, carbon sources, and other nutrients (Table **S1**)  Supplementary Information
Genes (19): ATP5PF CDKN2D EXOSC1 EXOSC10 EXOSC2 EXOSC6 EXOSC8 EXOSC9 F10 F11 F12 F2 F3 F5 F7 F8 F9 MRPL28 TPPP3
